Paper: PMC10599805 (part 11 of 18)
Gene lists read by software from the paper's tables and supplementary files (Rummagene). Names were converted to human gene symbols, whatever the organism studied; row order is not kept.

Column: res-133-791-s002.xlsx-Hybrid_I-II_Myonuceli_Markers-non-PAD
Genes (1181): ANO6, LTBP1, MED4, DNAJB1, NEDD4L, ARL15, TCF7, SUMF1, HS6ST3, RPL37A, VPS26C, INTS4, CAPS2, GNG7, CAMSAP2, C2orf92, GRAMD2B, BTBD9, FBXO40, ZNF77, RRAS2, CADM1, GALNT17, RPS29, TLE4, RPL15, NOCT, MTFR1, STEAP1B, SLC25A20, BAZ1A, CMSS1, SLC25A12, IDE, C1orf54, ATP5F1E, PPP1R1C, DNAJC1, IL17D, UGP2, MAGI1, KHDC4, GPC1, DIAPH1, SNRPA1, ST6GAL1, VLDLR, SRSF2, ZBTB1, USP54, NECAB3, MT-ND5, NMNAT3, MYH14, EDA, APPL2, MRPL46, PRKCA, PPM1L, TSPAN7, ZNF704, FOSB, P2RY2, DGLUCY, ENTPD7, HTATSF1, KMT2C, PPM1D, ITGA7, FAM151A, TMEM123, TPGS2, RNF180, AHI1, ETFA, CCDC60, USP9Y, THADA, LMCD1, TBC1D5, MIDN, ST3GAL6, MBNL2, PTPN3, CHRND, SH3D19, MAP2K5, MYPN, LHX4, RPL39, PSKH1, RAP1B, LARGE1, TMEM108, ZNF146, PLA2G12A, ZNF516, VPS13C, ELMOD3, TMEM128, TNNC2, SACS, AFG3L2, CCR3, CRY2, APBB2, CNTROB, IER5, C10orf71, LRP1B, C1orf52, RPS5, DLG5, GBE1, JUNB, HSDL2, MXD4, RBFOX2, DST, SLC16A10, RICTOR, B4GALT5, TFDP2, ATP8B1, SLC20A2, SLC47A1, IQCK, POLR2A, HADHA, RPL26, MT-ND2, RAB1B, ZNF821, RGPD5, ADCY2, RPL9, GOLGA4, LSMEM1, SLC38A4, ACSS1, BMAL1, WDPCP, ISCU, SPMIP2, RCAN2, MT-CYB, AZIN1, ATP2B4, TXNRD1, RPS23, PTP4A1, IL1RAPL1, ESRRG, RPL41, SHOC1, RPL35A, ASMTL, FGD4, TPT1, PPP1R15B, WDR1, BACH1, RPS16, TCP11L2, ZHX2, HSD17B4, NET1, SAAL1, ERBB4, ANXA11, ITPR2, ASB14, COA1, CUEDC1, DPYSL3, MATR3, ABCC10, RING1, TTF1, B3GNT5, ANAPC10, ANO5, EGR1, RTN3, AGBL3, PITPNM2, AMOTL1, ADAMTSL5, CKM, PARD3B, SLC45A2, ART1, HIVEP3, FRY, ENG, CHCHD10, FTCDNL1, TM4SF19, SOX6, CSTPP1, ASB18, FEZ2, CHD9, MAP3K4, FTL, RIF1, GABARAP, MTA3, CPT1B, C11orf58, LYPLA1, ANKRD1, RHEB, MT1X, MYOM1, DRG2, CFD, ZMYM6, UBB, CEP85L, DLG2, POLR3A, RNASEH2B, TEF, ITGAV, CPVL, UBE2E3, ATL2, SMARCA2, RIC1, ZNF254, DNAJC24, COXFA4, ANKFY1, RFTN1, CLEC2D, H1-10, ORC2, OXNAD1, ANXA4, CAMK2D, ATP2A2, PARVB, ANXA2, RBM24, RPS4X, SIK2, CDC23, TBL1X, SEC24A, DYRK2, FTH1, CCDC91, COLQ, IGFN1, SCFD2, RPL13, MACF1, RORA, EVI2B, ERI3, TBC1D1, ESRRB, PREX1, YWHAQ, XIRP2, WASL, PCSK6, SCAMP1, ARHGAP24, AXIN2, NKAIN2, ECHDC1, TMEM87A, RASA1, TNNT1, DCP1B, LRRC39, USP32, TMEM70, CLIP4, ARHGEF12, COL14A1, MLIP, RPS20, ZNF680, FCHO2, SMTNL2, HIPK2, LY75, CNNM4, IHO1, ZSCAN31, USP24, ATF7, FNIP2, NR4A3, ZNF106, GNPTAB, PATJ, PAXBP1, SSR1, PPP1R3A, RPS14, PTPRQ, OXSM, RGS3, SLC29A2, RPS6KA2, YBX3, BMERB1, RNF114, BCKDHB, ERC2, DHX40, TLN2, RPL37, NFRKB, CAND2, NRP1, DNAJC3, RBM28, ANKRD13A, MDN1, MTERF4, PRAG1, VPS8, ATP11A, CLYBL, ARSB, UBA52, TECRL, CCNC, TBL1XR1, MYH2, SCO1, YAP1, CPED1, MYL1, ZBED8L, UQCR10, ITM2B, RNF44, SPG11, ACOT11, BNC2, PLCD4, INTS11, CES3, ABHD17A, ZNF714, MYH7B, SMC6, HAT1, ABHD2, MPPE1, SERPINB6, RYR3, ANKRD2, PUS10, AIG1, TAF15, ECHDC2, CBR4, PER1, GAPDH, RPL34, PHF3, MTHFSD, IL12RB2, MYH1, ZNF614, PRSS48, TCHP, GULP1, PPP3CA, ARNT, RARS2, AKAP7, MSRB3, ZNF273, MCF2L2, PCDHGA12, FAM110B, KCTD6, RPS24, ZNF713, R3HDM2, SHLD2, ADAMTS19, EPC1, SNRK, RBMS3, COX14, SFTPD, TNS3, MAP3K13, RPS25, DISC1, PAK2, CRYAB, PACS1, TFE3, XXYLT1, ZCCHC8, NT5DC1, ABCC1, MYO1E, TSHR, IQSEC2, SREBF1, LSM12, FLOT1, FGF13, ENO3, ARFGEF2, SLN, ST3GAL1, CPT1A, WNK1, ARHGAP35, RPL27, CFAP100, SLC35F4, TBC1D4, GALNT10, MMP2, NRG2, MICU1, OSBPL8, CCDC18, TCF12, EXOC6, FAM117B, ZNF433, UNC5D, SLC44A1, HSPB7, PSMC2, UBAP1, PDE11A, DPY19L4, TTC28, DOK5, RPRD1A, ETFDH, SLC8A3, COX6A2, COX4I1, GLOD4, MPDZ, NXPE1, IQCH, ERBB2, GSE1, CEBPZOS, UBE2G1, RBM4, DEPTOR, CA3, GTF2F2, BICD1, ZDHHC2, LGR5, SPRTN, SLC6A6, BUD13, LGI1, MIPOL1, SUDS3, MT-ATP6, FBXO30, CDR2, NKAIN3, CDIN1, SERINC2, YTHDC2, PGCKA1, PROSER2, PRKAA2, DKK2, MTCP1, ITIH6, RPS28, PPFIA2, YBX1, ANKH, PKD2, FCF1, THSD4, ATG10, DNAJB5, RPS21, SCNM1, DOCK10, RNF34, FCHSD2, SDCCAG8, COL4A4, AFDN, TESK2, UBA2, XPR1, SLC4A7, CRLF3, TENT5A, CLTC, RAB3D, ING4, GABPB2, NSMAF, MAFA, ARSG, ZMYND8, RNF111, PAM, WWOX, BMPR2, TMEM109, ATP1A4, NECAP2, RPL7, FLCN, SPRY2, OTUD1, ELF1, HECA, TGFB2, PHKA2, CDK19, FBXL4, RPL21, COCH, PEX5L, SLC39A3, NUP210L, NPHP1, ERCC6, MYCBP, RPL10, ASAH2B, ABCB4, A2M, PIK3CB, PIGX, AQP7, TPM2, VPS13D, RPL7A, ZNF274, DPH7, NEO1, PPARA, FUS, AOPEP, CNST, SORT1, PDE4B, EEFSEC, DAPK3, RPS15, CERS4, TRPM7, MYL11, GARIN1A, MAP4K4, SPAG16, FNDC3B, HEBP2, XPO1, MRPL57, EYA3, NFE2L2, ZSWIM6, SEPTIN7, ACACB, BCAR3, INSR, SCMH1, NT5DC3, TOMM20, MTM1, COQ10A, TIAM2, ECH1, PDE7B, PFDN1, MPPED2, MED13L, ULK2, PDXK, USP13, MCL1, NCEH1, NXN, CEP57L1, ANKRD49, TNNI1, PRKG1, CADM2, ANK2, OTOGL, CALD1, ACTC1, ABRA, AAK1, PALLD, ACSS3, ATRX, EN1, VIL1, TOGARAM2, PGAM2, EGFR, PLS3, DYNC1LI2, TPM3, PDK4, TRIO, RBM20, MAT2B, GARNL3, SPIRE1, ACTA1, PLPP1, CFAP70, PLIN2, MYOT, RPS27A, PDCD6IP, TBC1D12, GREB1L, WDFY3, MRPL47, GPAT3, ZNF480, SEC11A, LAPTM4B, SLC16A7, CLPP, MAPRE2, SLC9D1, QKI, CCDC181, TPM1, USP53, EEF1A1, FAM234B, BSCL2, IMMT, GBX1, SAMD4A, SPATA21, MYO5A, ARAF, PPP1CB, PLCL2, IDNK, LRRC2, AUH, ARHGAP42, OSBPL6, HS3ST5, KLRD1, ZNF385B, NR4A1, C1orf21, SVIP, CLIC4, PTPN14, ZNF431, UBC, ARHGEF6, DEGS1, RPS13, NT5C3A, MDH1, NR1D2, SMG5, SLC22A4, ETS2, VEGFA, NR3C1, MAP2K6, COL4A3, TMEM182, MT-ND3, BTF3, E2F3, COLGALT2, STAG1, WHR1, MED12L, IGSF11, PRSS23, MALT1, UBE2QL1, RPS18, DES, PPAT, RETSAT, HBB, LATS1, LAMA2, ESRRA, SERTAD1, NIT1, RPS11, FBXO34, NFAT5, FANCC, LNX1, HIF1AN, CAVIN1, TMEM150A, YY1AP1, ZC3H4, CAMKMT, FOXRED1, ESYT2, ZCCHC2, MGST2, SNTB2, SLC11A2, RPL38, SEPTIN1, KCNC1, OXCT1, FRAS1, RPS15A, SESN2, CHRNA5, MAGI2, SLC16A1, ATCAY, OGA, ADHFE1, MT-CO2, ZNF594, NOP10, AFF1, PHKG1, KLHL41, S100A6, MAML3, GLUL, KIAA1191, ADCY9, ZFYVE26, DPF3, PALMD, MAN2A1, MAF1, RPL27A, SDHA, FGGY, SMIM8, KDM1B, RAB20, DDA1, CCDC14, SORBS1, HOOK2, MT-CO3, CAMK2G, MROH8, PRKAG2, GHR, TNFRSF12A, COL6A6, ARHGAP6, ENAH, RTN4, HECTD3, VPS33B, EOGT, PLCL1, MYL12A, MYOD1, TMEM117, KCNQ5, PGAP6, MT-ND4L, RPS6KA5, MLXIPL, AKAP1, MAOB, CIRSR, CHCHD3, ARID2, CAST, RPL28, HCFC1R1, AFG1L, RPL29, PERM1, CLN6, PFKFB2, INPP4B, TOR1B, CRPPA, CD36, WDR37, YPEL1, PGM1, MT-ND4, PPP1R3C, PRCP, PCBP2, TP63, SLC38A1, LMBRD1, NFIL3, PARD3, MINDY2, SGCD, MAP3K5, TULP4, SPATA7, CAPZB, TTN, NPAS3, SYNJ2BP, TTC7B, XPO4, KIAA0586, PCBP1, EYS, ZNF207, FHL1, CRLS1, RASSF5, MPP7, B2M, NEB, SLCO5A1, CSRP3, SPOCK1, DDX5, EXOG, KALRN, FDFT1, YAF2, TENM3, RNF168, ARHGAP29, GPBP1L1, ART3, KMT2E, KLF5, ABLIM1, OARD1, MB, CREB5, RPL13A, CRIM1, MEGF10, PRKCE, FKBP2, TOB2, FMNL2, RPRD2, NNT, SET, RBM23, LPP, CHPT1, DPYD, RALGAPA2, PTPN11, RIPOR2, GDAP1, MYH10, MICOS10, ZNF462, HAVCR2, ARHGAP1, CDAN1, NDUFV3, MANBA, SESN1, DIP2B, SPPL2A, CACNA2D3, KCND3, TMEM135, SAMD4B, SOCS7, PSMA7, NBDY, FAM120C, ZDHHC4, ZNF189, UBAC2, DPH6, BICC1, ARHGEF33, PPP3CC, ANKS1B, PRRX1, EIF2AK3, IFT20, TOR1AIP2, HHATL, MYOZ2, SLC25A34, PER3, MBTD1, CALM1, ZNF93, B4GALNT3, TUT4, PPIE, CERK, RELL1, NFE2L3, MIMS1, RPL31, KLF12, ATP6V1F, TNNI2, DCN, PPM1G, CALCOCO1, SRPK2, TNNT3, SLC36A2, MAX, VIPR2, MRPS18B, TRAK1, ANP32E, PARP6, KAZN, KLHL29, ZNF556, DNM3, MED13, CC2D2A, NR6A1, TK2, RSPO3, RAB11A, PRICKLE1, FNIP1, ERBIN, RPA3, LCLAT1, SYNE2, RASA4B, SMURF1, AKAP5, SF1, ATP2A1, PHTF2, BAX, PBX1, MT-CO1, IPO11, RPL18, ASAH1, SYNE1, PPDPFL, CD99, ANKRD28, NAMPT, LYG1, SLC28A1, PLIN5, GCDH, TMEM245, MAST2, PDE4D, PDXDC1, PHC2, CKS1B, ARHGEF40, PPP1R12B, RPLP1, MYH7, REL, MAPK12, DENND1B, TOMM7, NDST2, ABCA1, LENG1, MYOM2, TRIM72, RPL18A, RPL36, ADARB1, RNF41, HADHB, SH2B3, RBM25, PLCB1, HJV, GPATCH8, ATM, KREMEN1, S100A1, SIRT2, PARM1, KLF3, MYBPC2, PER2, SLC38A2, SNW1, ZNF526, PPP1R27, FBXO10, WDR70, TEAD1, ASCC3, GRAMD1B, TECR, NINJ2, NMRK2, METTL9, THRB, PCCA, GTF2H2C, JAK2, ARRDC1, LNPEP, PPP6C, SLC22A23, C19orf12, RFK, FHL3, GBA2, DET1, HIVEP2, MTTP, ALPK2, B3GALT5, P4HA1, NEXN, DNAAF9, SFMBT1, PTCD1, ARHGAP10, TNPO3, RHOBTB1, DICER1, PELI2, ARFGAP1, ANKRD12, MLYCD, MBP, GCFC2, GCSH, ORMDL1, CPEB4, KMT5C, ZBTB38, RPL23, MCCC1, TMEM170B, STX6, ACOT13, SPAG17, RIC3, RPL32, APBB3, CKMT2, FOXP1, TNNC1, EMC8, CD302, ZDHHC3, MCRIP2, NOC2L, NOS1, TCAP, ARL5A, NF1, WIPF3, MROH7, CTNNA1, RPS2, RCSD1, C12orf75, PANK1, ITGB1, SLC3A2, NCDN, FHOD3, ING5, RARA, CASQ2, ATP1A2, LIMA1, RPL19, STOX2, CEP128, SLC60A2, PPP1R9A, XBP1, ARID5B, LYPLAL1, GAB2, LSM14A, RBFOX1, OSBPL9, PTPRJ, AKIRIN2, ZNF641, XIRP1, PROX1, PYCR1, HPN, LTO1, NT5C2, LRRTM3, BIN1, MRPL19, CAMTA1, ZNF609, PTP4A3, ACSL1, ELF2, ZNF827, SEMA3C, SPIDR, CNNM2, GLIS3, TRIM44, HMGCS1, NEK10, LMOD3, LAD1, AVL9, ZFYVE27, FBXO32, KPNA3, ARHGAP12, TBC1D8, TRPV3, SPAG1, HOMER2, SGCG, CLIC5, FOXO1, MACROD2, TMTC1, OBSCN, COQ3, HNRNPU, TMEM164, FILIP1L, KCP, MT-ND1, UQCRB, EYA4, HSPB8, TOR3A, KCNB1, BTBD1, ESCO1, PPA2, NCOA3, MCU, TSC22D1, ANAPC5, RPL30, CEP112, PPM1B, ETNK1, DHCR24, KIAA1217, GAS2, GLIPR1L1, EIF4G3, GAREM1, RAD23B, MYL6B, TFPI, MYL2, TIMM21

Column: res-133-791-s002.xlsx-Hybrid_I-II_Myonuceli_Markers-Unnamed_27
Genes (1176): CIRSR, ABRA, RPS11, MED12L, SLC44A1, GPATCH8, ANAPC5, WIPF3, CLIP4, STOX2, FBXL4, RPL9, ANKRD49, MICOS10, ATP8B1, DOCK10, CEP57L1, RNF41, SPRTN, TMEM109, SERINC2, THRB, IL12RB2, YPEL1, MT-ND4, EYA4, ING5, RPRD2, NEB, OXSM, OSBPL9, H1-10, GALNT10, NSMAF, NEK10, SOX6, PCBP1, MRPS18B, TNS3, GPBP1L1, WDR37, CKM, NFE2L3, RIC3, MBP, RBFOX1, LATS1, CEP85L, CALCOCO1, SPATA21, TSPAN7, CAPZB, ENTPD7, SSR1, ZFYVE27, SMARCA2, PTP4A3, ZHX2, HHATL, CNST, PDE7B, ZSCAN31, RPS2, DPH7, IPO11, RPL18A, MPPED2, HNRNPU, FTCDNL1, GREB1L, DNAJB1, AKIRIN2, YBX1, RPS13, SLC38A4, XPO1, ARFGEF2, INTS4, PPP1R3A, NFE2L2, LARGE1, PSMC2, MIMS1, DCP1B, RPS6KA5, PEX5L, HTATSF1, MTHFSD, SPIRE1, KPNA3, NET1, C1orf21, TNPO3, OSBPL6, PREX1, B2M, SRSF2, AUH, DPYSL3, TECRL, SDHA, MYH1, ATRX, RNF34, MCL1, TGFB2, SLC16A10, SACS, RBMS3, ORC2, ITGAV, RNF114, MLYCD, STEAP1B, RPS23, CADM2, RNF111, SPOCK1, ANKRD12, SUDS3, SAMD4B, RPLP1, CHPT1, KMT2E, WASL, SYNJ2BP, JAK2, DHX40, KIAA0586, ATP1A2, P2RY2, RPL32, GABPB2, FEZ2, FRAS1, RPL28, NFIL3, RPS18, RIPOR2, SVIP, CHCHD10, TBC1D5, APBB3, CDR2, ARID5B, MAF1, LMCD1, MYOT, TBL1X, PHC2, HEBP2, DENND1B, CHRND, ESYT2, MYL12A, MPP7, CLEC2D, GCSH, NEO1, GARNL3, MYBPC2, TFE3, CFAP100, HPN, MT-CO1, MRPL46, GARIN1A, ASMTL, MCCC1, ACTA1, BUD13, GCFC2, RRAS2, ACOT13, OXNAD1, ABCC10, SESN1, MAP2K5, PAXBP1, CPEB4, KAZN, PTPN3, RIC1, ANKRD2, NEDD4L, DCN, ZNF609, UBC, PPP1R3C, TNNI2, SNRPA1, DIP2B, TIAM2, RASSF5, GTF2F2, MAML3, ARID2, RPL31, FMNL2, ERCC6, ARHGEF40, RBM28, ZNF556, KCP, ARHGAP12, PHKG1, RAB1B, AHI1, GSE1, ARSG, ARFGAP1, SH2B3, MDN1, SLC25A20, MLXIPL, HBB, PLCL2, MTERF4, ADAMTS19, SPG11, CDC23, GTF2H2C, ATP6V1F, DES, CEP128, ZNF704, CREB5, PGM1, ZNF480, MALT1, CAVIN1, GLOD4, ANKFY1, ASAH2B, CRYAB, TOGARAM2, GABARAP, HAT1, ITGA7, REL, ELF2, RPS5, SLC11A2, SMG5, EOGT, IDE, CASQ2, ATP1A4, XBP1, USP24, PPP1R1C, C1orf52, TTF1, SLC20A2, YWHAQ, TOR1AIP2, TBC1D12, GULP1, MT-CO2, HIVEP2, RPL39, DNAJB5, TMEM117, LSM14A, RPL10, HS6ST3, DET1, ZNF93, ESRRA, SRPK2, SLC39A3, KIAA1217, DPF3, ETFDH, RAB11A, WDR70, RBM23, USP13, RPS24, ANO5, GBX1, COLGALT2, SHOC1, ART3, LSM12, ESRRG, TOB2, NOCT, MT-ND4L, EPC1, ANP32E, DNAJC1, TESK2, GCDH, E2F3, EIF2AK3, RHOBTB1, DST, TULP4, PDE11A, NECAP2, USP32, TMEM170B, MAP4K4, NKAIN3, MAT2B, B4GALNT3, ZNF106, NT5C3A, OSBPL8, KLHL41, SERPINB6, GALNT17, ZNF273, TOMM7, PGAM2, FUS, RPRD1A, BCKDHB, SPAG16, XPO4, FAM234B, FHL1, TSHR, S100A6, SLC9D1, LAMA2, CA3, PPM1B, PPP1CB, B3GNT5, TNNT3, PARD3B, TENM3, RICTOR, RPL19, SORT1, FOXP1, RPS28, SIK2, TUT4, PTPN14, NCDN, RCSD1, ARHGAP24, NR4A3, LMBRD1, DGLUCY, ACOT11, UBA52, CNNM4, LTO1, PAK2, CPT1A, SIRT2, MYOZ2, ASB14, MCRIP2, MROH7, IL17D, MYPN, SMTNL2, NT5DC3, MYL6B, UGP2, TK2, SEMA3C, ATL2, ISCU, CHD9, CEP112, PPARA, DNM3, ZNF516, SFTPD, FOXO1, BNC2, CRY2, KIAA1191, ZBTB38, MYH14, CLYBL, ZNF680, IMMT, SCNM1, PSKH1, POLR2A, TBC1D1, MAST2, PRKG1, FGGY, UBE2E3, MT-ND5, ATF7, ACSS3, ATP2A1, VIL1, LGR5, VPS13C, ITPR2, EMC8, LCLAT1, BAZ1A, CHRNA5, WNK1, SPAG1, FLOT1, CAST, SAMD4A, INTS11, TRPV3, USP54, ZNF713, CADM1, PHKA2, SCAMP1, DEPTOR, RAB3D, ST3GAL6, ATP2A2, HSDL2, HAVCR2, ZCCHC2, ACTC1, SLC60A2, ZFYVE26, OBSCN, PATJ, MYCBP, KCNB1, ERBB4, ANO6, ZNF274, RARS2, MAGI1, PARP6, DOK5, PPP3CA, MAFA, SF1, CAND2, TCP11L2, NF1, DICER1, POLR3A, MICU1, FBXO30, CES3, CLPP, ZCCHC8, LGI1, ZMYM6, IER5, SPIDR, ZSWIM6, MAP3K5, FNIP2, MATR3, DHCR24, PRSS48, PRKCE, NRP1, HSPB7, AFG3L2, PTCD1, RPS15A, ENG, TEAD1, NNT, TOR3A, PLIN2, PBX1, CAMK2D, ANXA4, DDX5, CEBPZOS, IQCK, HADHB, BACH1, CAPS2, BICC1, PTPN11, TSC22D1, PFKFB2, ASAH1, HS3ST5, DISC1, NKAIN2, PTPRJ, RASA1, RGS3, RPL21, EYS, ITM2B, WHR1, RCAN2, XIRP2, SLCO5A1, ANKRD13A, SESN2, MTCP1, ZC3H4, BIN1, UBA2, COXFA4, CCDC60, TOMM20, TFDP2, ANKH, PITPNM2, DNAJC3, ARHGAP6, PLA2G12A, RPS16, RBM25, CPVL, DPH6, TNNI1, PDXK, RPL29, INPP4B, RPL38, EGR1, SLC16A7, PDE4B, NR4A1, ANKRD28, BTF3, HSPB8, PRCP, CACNA2D3, STAG1, PYCR1, NFAT5, BMERB1, MYL2, SREBF1, CLIC5, DRG2, RASA4B, GLUL, ATG10, RPL18, SLC38A1, ARNT, PAM, ANKRD1, RFK, MYO5A, MED4, HOOK2, RPL37, UQCR10, RPL27A, FANCC, PLIN5, PUS10, CRLS1, A2M, PPIE, MRPL19, NMNAT3, OTOGL, AFG1L, ERBIN, COA1, RPS6KA2, XXYLT1, RPL35A, LSMEM1, FILIP1L, LHX4, CCDC14, PROX1, MINDY2, ZNF614, SLC22A23, XIRP1, TAF15, ZDHHC4, SPRY2, RPS14, RAB20, AIG1, RPS21, HJV, HECTD3, ALPK2, SYNE2, KCNC1, MCF2L2, RPL13A, LNPEP, RNF44, NIT1, CLIC4, SLC3A2, ZNF385B, KMT2C, CD302, PCSK6, WDPCP, ETFA, SLC38A2, PLCD4, ATM, CDIN1, BCAR3, PRKAA2, GBE1, MXD4, LYG1, INSR, PELI2, FAM110B, SEC24A, SLC25A12, C1orf54, NR1D2, OTUD1, FNIP1, XPR1, GHR, EYA3, DNAJC24, RPL41, RNF180, TMEM87A, TMEM128, TMEM135, SPATA7, PPA2, SMC6, ATP11A, MYL11, KCTD6, EEFSEC, HIPK2, MTA3, MAP2K6, C11orf58, CTNNA1, RPL7A, AXIN2, PALLD, SLC35F4, TNNC1, RPL34, FGF13, PACS1, FLCN, YAP1, IGFN1, YBX3, CAMKMT, CMSS1, ITIH6, SCO1, ABCB4, RPS25, DNAAF9, HADHA, RING1, RPS4X, CC2D2A, TLE4, PRRX1, PER3, PARD3, ARRDC1, RARA, MAN2A1, HMGCS1, RPL13, LAPTM4B, TENT5A, ARHGAP29, MAX, COCH, RPL36, NRG2, PRSS23, NFRKB, RTN3, KLHL29, MCU, EEF1A1, TXNRD1, CAMSAP2, ARHGEF33, PPP1R9A, MAP3K13, ATP2B4, COQ10A, TBC1D8, PGCKA1, TCF12, ZNF594, PDE4D, TRAK1, IFT20, FDFT1, SOCS7, PRKAG2, NAMPT, MACF1, PRICKLE1, ARHGAP42, TMEM245, RIF1, GAB2, PPDPFL, MAPRE2, GAS2, MAPK12, ARSB, NOP10, MTTP, PPP1R15B, MIDN, ZNF641, ADAMTSL5, SNTB2, GPC1, QKI, PPP1R27, LY75, MED13, GNG7, MPPE1, WWOX, SLC29A2, P4HA1, ZMYND8, PER1, ESCO1, EIF4G3, RBM24, TFPI, C2orf92, ABHD2, AAK1, RPL26, NT5C2, PLCB1, NBDY, SHLD2, LRP1B, CKS1B, MTFR1, CERK, TPM2, ADHFE1, NT5DC1, RNASEH2B, TNFRSF12A, IDNK, PFDN1, ELMOD3, SLC8A3, NEXN, WDR1, VPS8, FBXO40, CNTROB, KMT5C, TP63, MYOD1, GRAMD1B, VIPR2, IL1RAPL1, RALGAPA2, ZNF189, TM4SF19, ETS2, VPS26C, EN1, EXOG, TPT1, FBXO10, BTBD9, UBB, RNF168, ZNF433, FCHSD2, MT-ND1, ACSL1, SPPL2A, NXPE1, IQSEC2, RETSAT, UBE2QL1, FOXRED1, RPS29, MT-ND2, AKAP7, LENG1, PARVB, ANXA2, SLC6A6, FBXO32, ECH1, MEGF10, TBL1XR1, SPAG17, ST3GAL1, DLG5, FKBP2, CNNM2, RAP1B, FNDC3B, RPA3, ZNF207, PLPP1, LRRTM3, TRIM72, SNW1, MAP3K4, DYNC1LI2, COX14, CFAP70, ANKS1B, PDCD6IP, DEGS1, LRRC39, NPHP1, TMEM123, BAX, RPL23, CLTC, DPY19L4, SLC22A4, RGPD5, AVL9, RAD23B, ABCA1, LAD1, ZBTB1, SNRK, KCNQ5, CCNC, SUMF1, MSRB3, RPL27, PIGX, TMEM70, MYH7, TMEM108, FAM117B, BMAL1, CALD1, SEPTIN1, LNX1, ERBB2, DKK2, VEGFA, ATP5F1E, COL6A6, PHF3, SEPTIN7, MT-CYB, YY1AP1, YAF2, EXOC6, OGA, CRLF3, ARL15, NINJ2, RPL15, ABLIM1, CPT1B, GAPDH, ETNK1, CRIM1, PPP1R12B, MB, RHEB, MT-ATP6, PANK1, SLN, CCDC91, ARHGEF12, LTBP1, USP53, CCDC18, SCFD2, PPM1L, GOLGA4, ASB18, RPS27A, RYR3, COX6A2, R3HDM2, TRIO, PDK4, PPM1D, NR6A1, APPL2, ITGB1, PIK3CB, SLC4A7, SLC47A1, ACSS1, DIAPH1, CHCHD3, TCF7, ANXA11, PERM1, AGBL3, GAREM1, SFMBT1, ZNF254, FOSB, GDAP1, ZDHHC2, PPFIA2, TOR1B, BSCL2, LYPLA1, ARHGAP1, RTN4, C19orf12, SCMH1, KDM1B, PALMD, C10orf71, ZNF146, ADCY2, NECAB3, TPM3, FTH1, CDAN1, RELL1, OXCT1, KLRD1, MYH10, MGST2, RPL7, ENO3, KCND3, TECR, PGAP6, PPP3CC, ABHD17A, SH3D19, CERS4, GBA2, TRIM44, FGD4, ABCC1, FHL3, PDXDC1, SMIM8, METTL9, TNNT1, NDST2, VPS13D, AZIN1, HCFC1R1, MIPOL1, KREMEN1, ZNF821, THADA, PLCL1, ARHGAP10, ECHDC1, UNC5D, PARM1, PPM1G, COL4A3, APBB2, IHO1, KALRN, CCR3, MYOM2, COLQ, SLC16A1, MYH7B, SERTAD1, MYOM1, CLN6, NOC2L, UBAC2, MRPL47, B4GALT5, CAMTA1, MBTD1, GPAT3, GLIS3, CKMT2, RBM20, DLG2, LRRC2, ATCAY, FRY, SAAL1, KLF12, COQ3, MT1X, DYRK2, COX4I1, LYPLAL1, TIMM21, RPL37A, ARHGEF6, MACROD2, TCHP, MTM1, SLC45A2, MYL1, ZDHHC3, TPGS2, RFTN1, CSTPP1, MED13L, LIMA1, MBNL2, USP9Y, TRPM7, ST6GAL1, NUP210L, PER2, TMTC1, CD99, PKD2, DAPK3, RPL30, SMURF1, ING4, SET, SDCCAG8, NDUFV3, MRPL57, ESRRB, CD36, GRAMD2B, RBFOX2, SYNE1, FBXO34, FTL, CSRP3, PCBP2, AOPEP, MANBA, PPP6C, C12orf75, ANK2, CAMK2G, PHTF2, CFD, RPS20, UBE2G1, COL14A1, PSMA7, HIVEP3, NXN, SLC25A34, VPS33B, ZNF431, JUNB, PTP4A1, HOMER2, AMOTL1, MLIP, SGCD, OARD1, IQCH, SPMIP2, NMRK2, WDFY3, HECA, IGSF11, ENAH, THSD4, NCOA3, RSPO3, ADARB1, ARL5A, ADCY9, UQCRB, LPP, MYO1E, MPDZ, CDK19, DPYD, MAOB, RPS15, HSD17B4, UBAP1, MT-CO3, PLS3, MMP2, PRKCA, SLC28A1, AKAP5, AQP7, MT-ND3, AKAP1, BTBD1, BICD1, ORMDL1, KLF5, SLC36A2, PRAG1, FCF1, ART1, ACACB, ASCC3, ERI3, PCCA, ULK2, VLDLR, ARAF, CALM1, TMEM182, SEC11A, MDH1, FCHO2, KHDC4, EDA, MROH8, SGCG, SORBS1, ARHGAP35, ECHDC2, B3GALT5, HIF1AN, ELF1, COL4A4, PTPRQ, TNNC2, FAM120C, PCDHGA12, DDA1, LMOD3, NCEH1, PPAT, KLF3, TBC1D4, CRPPA, AFF1, GLIPR1L1, NOS1, TTN, CPED1, RORA, TTC28, NR3C1, CUEDC1, TLN2, S100A1, NPAS3, ZNF526, ZNF77, MYH2, BMPR2, AFDN, TTC7B, ZBED8L, FHOD3, TCAP, EGFR, ANAPC10, ZNF827, ZNF462, MAGI2, TMEM164, PROSER2, YTHDC2, GNPTAB, STX6, CBR4, TPM1, FAM151A, TEF, ZNF714

Column: res-133-791-s002.xlsx-Type_I_Myonuclei_DEG-Cluster_1
Genes (775): CBL, ANO5, SRL, ENPP5, PIK3R3, NEDD4, LGI1, UPF3A, ARPP21, MCC, ANKRD9, CNNM3, AGL, KLHL31, PPP3R1, H3-3B, KLF13, MLIP, NR2C2, SRSF5, ETS2, LRRC39, SEPTIN1, TNNT1, MFGE8, MYO1E, CRK, SPOCK1, WWOX, ATP1A2, NFE2L3, SLC43A2, ANKRD39, CALD1, TCF7, TEAD4, ATP1B4, L3MBTL4, MIDN, STAU1, NNT, RIN2, ARHGAP18, ARHGAP24, GSE1, SYNE1, ERAP1, ACVR1, MYLK4, PPP1R27, NR3C1, NRP1, IL6R, SLC25A25, TTLL11, TEAD1, NFYC, ANGPT1, LPIN1, SIK3, PPP1R3C, AIG1, PIK3R1, ZNF680, TNRC6C, HIF1A, PDE4A, ANGPT2, SGMS1, SLC25A36, PARM1, PROX1, MCF2L2, GLRA1, SAT1, ANKRD1, NDUFB9, KIAA1671, IP6K3, RTN4, RFX7, LMOD2, TSPAN3, HMOX1, RAB11A, TMEM38B, SLC16A4, ATP2A2, TPT1, B4GALT5, HDAC9, AEBP2, MAGED1, SORCS2, TRIM13, PDE7B, FGF13, ABCA9, NREP, MLF1, TTC7A, BICD1, TMEM135, FLNC, HIBADH, SFXN4, IGF1R, TESK2, FAM184B, ABCG1, NPHP1, TMEM182, POPDC2, HS6ST1, QKI, MACROD2, ZNF521, MYL6B, UQCRC2, PDZRN3, CEMIP, TBCK, CCDC141, IFT43, PER1, SFMBT2, PPP1R1C, SLC25A34, ARL17B, MLLT3, MB, HK1, MAST4, PDE5A, IGF2R, CYREN, PLXNA2, DOK5, JAK1, PTPN11, FMNL2, DDX17, NBPF26, KLF10, EGR1, KIF21A, CNST, TNS1, EFCAB13, CSTPP1, MPHOSPH9, LAT2, FAM181A, RHOBTB3, CCDC39, IRS1, RAB10, FILIP1L, PPARD, PPDPFL, RALGAPA2, CA3, HIGD1C, ERRFI1, GPD1L, PPARA, COQ10A, EIF1, SGCD, ATP8A1, ANGPTL4, ZHX2, LDLRAD4, CHKA, TPM1, RPL3L, ILRUN, CLSTN2, PERM1, SLC22A4, XIRP1, CATSPERT, ASB8, SOD2, PDE8A, SLC22A3, SOS2, AUTS2, NRIP1, SBK1, HES1, COL14A1, IL17D, MBNL1, ZNF385B, ABRA, TBL1X, RBFOX2, NXPE3, TNFRSF10B, GTF2IRD1, LDB3, MOB3B, SPPL2A, VGLL2, DOCK4, COQ9, CYP4V2, CTNNA3, RC3H1, CCNYL1, PTPN4, EPB41L4B, AAMDC, ABCA5, TLE4, VWA8, LRRN3, GTF2F2, TEP1, ZNF710, ARRDC3, RDX, SSH2, PTEN, ABCA10, MAMSTR, PAIP2B, MPP7, FAT2, PDE4D, ZDHHC13, NEK1, PFKFB1, BZW2, ZFHX3, CAP2, P4HA1, NMNAT1, RYR3, LRP1B, TTN, GLRX, FBXO40, MRS2, RARRES1, RAPGEF1, AMD1, BLCAP, CUEDC1, SIX1, MTSS1, TRIO, AGBL3, ESRRG, LMOD3, AMOTL1, UNC13B, BSG, PPFIBP1, ASB2, GPATCH8, ATOSA, MYLK2, TOGARAM2, KLF12, ESRRB, ITGB6, SF3A3, SPAG9, HYCC1, PDLIM7, SLCO5A1, FOXP2, BCL2L1, R3HDM2, PTPN3, CKMT2, PKD2L2, SLC16A10, CDC42EP3, MYL2, CHP1, ACADVL, AQP4, BEST3, RHOT1, YAP1, MGST3, ANKUB1, GTF2I, OXNAD1, RNF157, MSS51, BACH2, PADI2, OSBPL11, MBP, PPP1R12B, SMTNL2, TTC19, ANK1, ZNF638, TNNC2, OIP5, RUSC2, HERC1, LPP, EXOC6, BICC1, DNAAF9, FARP2, VDAC3, HP1BP3, SMAD9, KLHL41, ANKRD23, ENOX1, ACTN3, NBEAL1, CPT1A, MT-ND3, BNC2, BTG2, BTBD16, SGCG, CHRND, ABCA1, PKP4, G3BP2, IER5, NOS1, RBL1, MT-CYB, ACOT11, ANOS1, ZC3H7A, ZNF704, ICE2, FAM217A, TXNIP, ZNF516, CCN1, STK40, TPM2, TXLNB, SNAP23, PPM1H, ACAT1, SEMA3G, TPRG1, EPC1, RBM24, PPARGC1A, FAM222B, PDE7A, CCR3, PRKACA, ATOH8, TAS1R1, EIF4A1, AFF4, TCEA3, CAMK2G, PEBP4, WDR37, SLC24A3, UMAD1, TXNDC11, EEA1, MYBPC1, SH3GLB1, ATP2A1, LMOD1, ZXDC, NCAM1, TMEM38A, TRIM7, MCEE, SLC7A6OS, PCGF5, USP2, COX6A2, HDAC5, OSBPL10, CHD9, CRYM, REEP1, STAG3, IL1RAPL1, RBM20, UBTD1, HNRNPDL, L2HGDH, MAML3, HSPB8, GPAM, ADAMTS19, RIF1, MBNL2, ESYT2, NR6A1, DOCK10, LRMDA, STK17A, FNDC5, GKAP1, ANKRD28, GPT2, JAZF1, PRICKLE1, AHCYL1, RPS6KA5, TMEM164, LARP1B, FSD2, FOXP1, ATP6V1F, ANAPC16, ATP2C1, ULK1, EML1, SEC13, PEX5L, ME1, CASTOR2, CAMK2D, PLCD4, SACS, ACSL1, SEMA3C, UBE2H, INPP5B, LPCAT3, PFKM, PTPRQ, MCL1, GBX1, C4orf54, LRIG1, IGFBP5, PIK3CB, ADGRA3, REC114, SLC6A6, HSPB7, CLCN1, WNT9A, COL21A1, FYB2, PMP22, IDI2, CADM2, JAK2, LARGE1, MRNIP, FNIP1, RNF213, LCOR, C14orf39, PLEKHH3, PCMTD1, TMEM108, SNED1, SLC16A7, MYOT, PRKCQ, ADAMTS17, NRG4, BTBD9, IMPA2, MARK4, TLE1, TCF4, ASB18, MROH7, PPP1R3B, EGF, RASGRP3, MPV17, ERBB4, AOPEP, TBC1D22B, DLG2, PPP3CC, TTC39B, CRYAB, LRP4, MYLK3, RRAD, TECR, ZC3H12C, R3HDM1, ASB10, PDLIM5, OBSCN, PDK4, FKBP5, EMG1, NDUFS1, NRAP, IDH2, KCTD8, CLIC5, RNLS, ALK, SLC8A3, ACTN2, SGCE, RBMS1, SNTB2, PDE3A, WWP1, MIA2, NT5C3A, ETF1, DIP2C, BCL2L14, KCP, WDPCP, SCARB2, ZNRF2, RPLP1, ZFP36, BCL6, NIPSNAP3B, SH3RF2, DIAPH2, DDX5, MYOM1, SLC9A8, AKAP9, TGFB3, UTY, MYH7, MDM2, STRN3, GRIK1, NIN, DOP1B, XYLT1, SCAPER, VEGFA, MMP2, COLGALT2, MACROH2A2, NRG2, RNF11, FOXO1, CDH13, ZNF780B, TP63, SMYD1, TMEM233, TRIM63, B3GNT5, ATP1B1, SIRT2, DHRSX, HOOK2, HIVEP3, HS3ST5, SNAPC1, FHL2, MAOB, PRKCA, MAN2A1, SLC24A1, GHR, SLC38A1, ACADM, XPO4, CAMTA1, MYL3, SPRED2, CRIM1, PPM1K, PLIN5, FLRT2, NKAIN3, DRC8, RBFOX1, FBP2, ABLIM2, ZDHHC14, ACSS2, C1RL, FEZ2, JUN, CD302, ARHGAP10, ANK2, PPP2R5C, RBM8A, ATG7, ELL2, MAPRE2, PIGB, ZNF609, CCSER2, KLHL30, CEP85, RFTN1, UBE2D1, NHLRC2, ASTN2, CEP85L, TRPM7, GPSM2, NCALD, MTUS1, SLC27A1, POLR2A, CAT, SEMA6A, LRRC38, STRIT1, MAPK10, RNF150, ANXA2, TMEM65, CDIN1, SAMD4A, BAG3, TTC3, KCNJ2, MDH1, ANKH, NR4A1, GABARAPL1, AGBL1, SLC7A2, MAFG, EYS, CYSTM1, ESR2, NYAP2, ITGA3, MAP2K6, TNNI1, HDDC2, CDC14B, TMEM131L, DUSP1, FAM151A, SMARCD3, JUNB, TAF1, IFNGR2, MT-CO3, IFT81, MAX, DGKD, IL12RB2, SLTM, ARIH1, SMYD2, AHI1, DNAJB1, ENAH, CEP192, OTUD1, ZNF106, AZIN1, NNMT, KCNQ5, MCU, EMC3, BCO2, PFKFB3, SPTB, TMCC2, SOBP, DTWD2, TNIK, GAS2, SEMA6D, HNRNPH1, PALMD, CKM, DEPTOR, MYL11, IFT172, ANKRD26, CACNA2D1, TRAK1, MAP1LC3B, SLC60A2, SLC11A2, PABPC4, BCKDHB, PDLIM3, NFE2L2, UBC, TUT4, GRIP2, XPO1, SLC7A6, RAB30, DGKB, CCDC63, SRPK2, GCLM, MT-ATP6, OVOL2, ZSCAN31, STARD13, FBXL13, PLEC, TMEM242, FANCC, FNIP2, BACH1, GREB1L, THRB, CD36, CFAP61, FRAS1, NEK10, FGFR1, FRY, ABCC1, ABCA6, SLC4A7, SLC22A5, MEF2C, AASS, GABPB2, RSRP1, MT-CO2, RASA4, CELF2, PDE4B, SRA1, HIVEP2, GPD2, GALNT17, YBX3, PAM, OXCT1, MYH7B, SOX6, AMPD3, DPF3, HECTD2, SESN2, SQSTM1, ARG2, RPA3, OSBPL8, CMSS1, ESR1, GPLD1, IGFN1, CEBPB, KPNA1, HEMK1, PER3, LAD1, CMBL, MAP3K14, HSPB1, FOS, TERF2IP, FTL, NAALADL2, PPP1R3A, TENT5A, PPFIA4, CERS6, MICU1, SMCO1, SSBP2, PRKCE, RUNX1

Column: res-133-791-s002.xlsx-Type_I_Myonuclei_DEG-Cluster_2
Genes (749): XPO1, GLUL, TTC28, HDAC4, GRIP2, PHYHIPL, ABCA10, ZNF704, DNAAF9, PPM1K, PFN2, PFKFB2, BTG2, B3GNT5, NOS1, MYOM3, ANK3, ASB18, CFL2, TLE4, GTF2F2, PLEC, NDUFB9, HOMER1, SLC7A6, NFYC, NRIP1, ACOT8, PGM5, TRIM13, MTX2, ASB5, RAB11A, CEMIP, ZNF638, BDP1, DUSP1, RIMKLB, ANTXR2, ELL2, FHL2, ZNF680, DNHD1, MAML3, EGF, LMCD1, NFE2L3, FEZ2, TMT1A, BMPR1A, CD36, BNC2, RGS3, RASGRP3, ZBED5, MOB3B, ACSM6, SLC8A3, ESRRB, PRRX1, CAND2, DENND2C, GSE1, RPS6KA5, RNF34, SLC35F4, ZC3H12C, HHATL, SETX, TEAD1, C14orf39, PDLIM1, MAP2K6, NXN, ESRRG, ATOSA, RETREG1, SOX6, TMEM38B, FBXO40, HSPB8, MYOM2, GLIPR1L1, ANKH, ENPEP, SYNJ2, LARGE1, MARK4, UACA, ARSB, DGKZ, SAMD4A, JAK1, COX6A2, ICE2, ACOT11, TNNT2, NFIB, HSPB1, REV1, ITIH6, MBP, ANKRD39, HIF1A, AGBL3, FTCDNL1, FAR2, BCL2L14, RIPOR2, COX7A1, UBE2H, DEPTOR, MAN1A2, AP1S2, SFTPD, PPP1R3C, SNAPC1, TENT5A, TMTC1, CKMT2, RBFOX1, POLR2A, BBX, THSD4, VEGFA, SYNPO2, B4GALNT3, CDR2, PDGFC, BRINP1, PATJ, AP4S1, ATP6V1F, MTMR7, NR3C1, UBE2G1, SLTM, WSB1, PLXNA2, PALLD, VDAC3, ADCY9, SRPK2, ACSS1, UBA2, KATNBL1, HMGCL, CHKA, PDE8A, ESCO1, PIGB, PFKFB3, FGGY, SMARCAD1, ABCB4, MLIP, ABCC5, NNT, FAM13A, ZNF385D, TNNI3K, SNTB1, ENDOD1, ZFHX3, MT-CO2, PIK3R1, PRSS23, FNIP1, FRAS1, DIO2, PTPN14, TFPI, CDH13, NCAM1, DRC8, TESK2, SPMIP1, ACSL1, SF3A3, SLC24A3, SIK3, DHRSX, SLC16A1, FOXP2, FOXP1, SUCLA2, MEF2C, ARPP21, GHR, SLC22A4, LCA5L, SRA1, NIPSNAP3B, KCNQ5, FILIP1L, PTP4A1, ATP2B4, ADAMTSL4, FAM110B, BAG3, CASTOR2, ABCG1, ZDHHC13, DAPK2, ANAPC16, NFIC, GMPR, DYNC2I1, HDAC5, ARG2, SGCG, CNST, DNAJA4, TRIO, DMD, TM4SF19, NFIA, HNRNPH1, SMAD3, IL12RB2, ZNRF2, ITPR2, ACTN2, AKAP9, SYNE1, TRPM7, FOS, LPP, ITIH4, KLF10, YWHAQ, MAMSTR, BCKDHB, FNIP2, CYB5R1, SFXN4, CTTN, AZIN1, CATSPERT, MT-ATP6, VGLL2, OXCT1, SEC13, EFCAB13, PHTF2, PDE7B, MLXIPL, BACH2, ACADM, FHL3, LRRTM3, IGFBP5, TMEM108, SLC16A7, SRL, MITF, RPL3L, MAP1LC3B, LMOD1, ADAMTS9, OTOGL, HPN, PRKCA, SIRT2, LYPLAL1, VCL, YAP1, IGFN1, EPHB1, PRKG1, CCDC63, ASAH1, EGR1, ANKUB1, SLC60A2, MSS51, KLRD1, OTUD4, AGL, LARS1, CREB5, KLHL41, MAPDA, MVB12B, IGF1R, ZNF385B, TPM3, MAN2A1, LRP1B, CCN1, MAP3K14, PPP3CC, RTN3, CALD1, LARP4, CEP85, MT-CO3, PLCL1, TMEM164, PDE3A, KIAA1217, UBC, MYL6B, SLC27A1, NRG2, ADAMTS19, CADM1, ZNF710, G3BP2, GPSM2, RYR3, NBEA, ALPK2, OIP5, MAPRE2, P4HA1, ATP8B1, XPO4, IER5, RAB30, PLCL2, SNAP23, GRAMD2B, RIC1, SLC20A2, GAS2, ADARB1, USP53, TGFB3, ENOX1, INSL6, GCFC2, SIK2, KCP, AHNAK, IQSEC2, SEPTIN9, NFE2L2, CHD2, QKI, RHOBTB3, MEIS1, METTL21C, PPARGC1A, KLF13, ACVR1, LRRC2, TRIM63, ZNF106, HNRNPDL, UQCRC2, ABLIM1, CHRNG, ADGRA3, TSC22D1, FAM217A, BLCAP, MPDZ, PEX5L, CAMK2A, ATP5F1A, RRAD, DTNA, MB, HSF2, SLC38A1, EYS, NRG4, FANCC, MINDY2, NRP1, RNLS, MAP3K20, TRPM3, TMEM38A, CADM2, PHKG1, GABPB2, DST, TBX15, JUN, DOCK3, FSD1L, CA3, PRR16, AKAP1, OXNAD1, BDNF, SORT1, SYNE2, LRRFIP1, RNF114, FAM184B, CEP85L, IL6R, MYOZ2, MCL1, MKRN2, SCARB2, RILPL1, SPTB, HSPB7, SPIDR, CRYAB, IBTK, EPB41L4B, TRIM7, PTPRD, ESYT2, STAG3, PDLIM5, RBMS3, DOP1B, SORBS1, RELL1, FLCN, PLIN5, MPC1, PDE7A, XIRP1, ATP5MJ, DOCK4, DLG2, SPIRE1, TMEM178B, RALGAPA1, BZW2, PLCB1, MYH6, PARM1, IP6K3, CACNA2D3, HIBADH, IFRD1, KCNB1, SOS1, MROH7, GTF2IRD1, TMEM131, ANGPT2, CASQ2, INPP4B, BSG, HERC1, GRIK1, GSDME, NBPF26, RNF157, SYT2, CCSER2, MSI2, KY, SEMA6A, MMP2, MPHOSPH9, SEMA3G, CAMSAP2, ATP1B1, RPS24, RIN2, ANO5, MTUS1, PPP1R3B, ACAT1, LRRC38, TPT1, PAIP2B, CAMK2D, ATCAY, ZNF827, SLC25A34, GOLGA4, RPS6KA2, RNF13, MPP7, FGF13, OGDH, EMG1, KCNJ2, FLRT2, UNC13C, RC3H1, MTSS1, MCF2L2, CYREN, ZNF556, FYB2, NDUFV3, RORA, DDR2, AIG1, OSBPL11, TNPO1, CCDC141, COL4A4, CFAP61, PDZRN3, TSPAN8, GLRA1, SBK1, IFT43, MYL2, HIPK4, ASTN2, UPF3A, HOOK2, COX20, KIF21A, PTPRQ, TCAIM, LPCAT2, RPLP1, BCL6, EMC10, MYO1E, DDX17, PAM, BICD1, KIAA1671, GKAP1, RFTN1, CC2D2B, SMYD1, SMTNL2, ALK, ARHGAP10, PITPNM2, WNT9A, FHIP1A, TERF2IP, TSPAN7, GREB1L, RAPGEF1, RALGAPA2, MGST3, PLPP1, DDX5, KLHL24, UNC5D, SLC25A27, PPP1R27, R3HDM2, TPP2, DIP2B, LPGAT1, COL14A1, SLC19A2, COL4A3, GBX1, WIPF3, STIM1, OVOL2, EMC3, PPP3CA, HDDC2, RASA4, ZNF423, MIMS1, MYPN, IFNGR2, COL21A1, CD302, VPS8, TMEM132B, EIF2B3, MT-ND3, TP63, FNDC3B, LPL, SH3PXD2A, DIP2C, ANKRD26, GLRX, MDH1, MYH7B, SLC6A6, RPL31, THRB, NR4A1, LMOD2, MACROD1, ETS2, SLC9A8, PADI2, SOBP, JUNB, HIVEP2, SLC7A6OS, HEMK1, ATP1A2, ADAMTS17, MYH7, SLCO5A1, OSBP2, SETBP1, ARHGAP17, SPAG16, HS3ST5, SLC16A4, AMMECR1, FABP3, RERG, TEAD4, STRIT1, MYOZ1, PPDPFL, REC114, ASB2, JAK2, LAPTM4B, GLIS3, H3-3B, RIF1, SKIC8, AAK1, RSRP1, EXOSC7, ABHD3, FKBP5, NDUFS1, ACACB, HS6ST3, COX7C, CHCHD10, TTC19, DISC1, GABRB2, FOXO1, NCOA3, AMOTL1, CMSS1, AMPD3, ABLIM2, LAD1, ANKRD9, LGR5, TXNIP, JARID2, PDE4D, KPNA3, PER1, ERRFI1, FGD4, NDRG2, PEAK1, ANKRD28, ATP5MK, TNNT1, CRYM, CNNM2, ARMCX4, HECTD2, RNF150, OBSCN, SFMBT2, FCHSD2, SOCS7, HES1, EIF1, MFSD11, TENM3, POPDC2, RIGI, SLC7A2, COQ9, SGMS1, SUPT3H, NREP, TYW1, SACS, NCALD, PTPN3, OTUD1, AVIL, DNAJC1, NNMT, PTPRK, TAPT1, FAT2, TOGARAM2, MIDN, PRKAG2, AUTS2, STK17A, CYSTM1, SGCE, TRAK1, CHCHD3, ABCA1, YBX3, PRICKLE1, LMOD3, MACF1, MT-CYB, RDX, ZBTB16, IDH2, TMEM135, USP6, PTEN, PALMD, ASB10, AKAP19, MCU, IL1RAPL1, AOPEP, LRRC7, SGCD, KCTD1, PPP2CA, NEDD4, H1-0, NXPE3, NPHP1, TTN, KCTD8, SEMA3C, FUS, ZHX2, PPARA, GCLM, CAP2, BACH1, TPCN1, CCNYL1, UGP2, MGA, CEBPB, MFGE8, EYA4, EEFSEC, HP1BP3, COLQ, PKD2L2, LRRC39, PCGF5, GPAM, MYOT, TNRC6A, TAS1R1, EIF2AK3, ST6GAL1, TRIM72, MICU1, ANKRD23, CSRP3, FBXL13, ATP8A1, GBE1
